Paper: PMC3973559
Gene lists read by software from the paper's tables and supplementary files (Rummagene). Names were converted to human gene symbols, whatever the organism studied; row order is not kept.

Column: pone.0093589.pdf-1-Gene_symbol
Genes (11): ACTB CAT DCT GPX1 KRT15 KRT19 MC1R SOD1 TGFB1 TYR TYRP1
